Paper: PMC6701453
Gene lists read by software from the paper's tables and supplementary files (Rummagene). Names were converted to human gene symbols, whatever the organism studied; row order is not kept.

Column: fnmol-12-00197.nxml--Red
Caption: the top 25 genes by ERHS from the whole study were in this module (**Table 1**)  Top 25 genes by ethanol-related hub score (ERHS) from select ethanol-related monkey modules, and from the entire study (far right)GeneSEC23ASSR4AMY1BUBA2ACTR6TNFSF10GIMAP4ARMCX1PHYHIPMLLT10GRIA3ARGLU1HNRNPCRPL13SYN1MYL9STRN3ZNF483WBP2IL28RALPHN1ZFRFASNTRIOBPRBM48
Genes (18): CLDND1, LAMP2, ERMN, MOG, MAL, EVI2A, GPR37, C21orf91, TNFAIP6, CLMN, PLLP, CLDN11, MOBP, ENPP2, GOLGA7, PPP1R14A, UGT8, CNP

Column: fnmol-12-00197.nxml--Blue
Genes (25): FASN, CDC42BPB, SV2A, POLR2A, AGPAT1, EPN1, RABL6, HUWE1, MAPT, IQSEC2, KMT2A, ILRUN, SYN1, ADGRL1, SEZ6L2, ATP1A3, GDI1, WBP2, CD99L2, MICAL3, RANGAP1, CTIF, SLC17A7, PHYHIP, SRRM3

Column: fnmol-12-00197.nxml--Pink
Genes (24): TCTA, MACC1, RBM48, XIAP, IFNLR1, ZNF483, GRIA3, MXRA7, PGAP1, CYP4V2, PCDH11Y, SH3BP2, SRSF1, RINL, SRSF11, TRIOBP, FOXK1, BMP7, CTSC, HBS1L, NUAK2, SUGT1, OR7D2, ZNF713

Column: fnmol-12-00197.nxml--All_modules
Genes (23): CDC42, HMGN4, GLRX3, TOMM22, WTAP, SLC4A10, MRPL47, THAP11, PSMB6, PSMD14, PSMC6, NDUFS3, SMIM8, RBM7, MFF, TMED10, DRG1, UBE2N, ARL1, RNF138, UQCRC2, LYSMD2, EIF5

Column: fnmol-12-00197.nxml--Unnamed_8
Genes (24): VAMP4, THAP5, ACYP2, UBA2, TANK, RCHY1, PPARGC1B, ARMCX1, DPY30, MRPL36, ACTR6, ARL6IP5, STRN3, SEC23A, NNT, TCEA1, TMED7, CACYBP, PRELID3B, POMP, PNPLA8, MICU3, SLC4A10, TRAPPC13

Column: fnmol-12-00197.nxml--Unnamed_10
Genes (23): CNNM2, SLC25A25, MXRA5, BRPF1, RTN4R, CRY2, ADRB1, TMEM121B, EGR1, RCC2, RHOBTB2, ADORA1, SERPINE2, NAB2, USP2, DGAT2, LRTM2, SETD1B, DBP, FHIP1B, IER5L, ERF, PER1

Column: fnmol-12-00197.nxml--Unnamed_12
Genes (25): UBA2, TNFSF10, IFNLR1, STRN3, SSR4, ARMCX1, PHYHIP, SEC23A, RPL13, MYL9, RBM48, ACTR6, AMY1B, FASN, HNRNPC, GIMAP4, GRIA3, ZNF483, ZFR, WBP2, TRIOBP, ADGRL1, MLLT10, ARGLU1, SYN1
